Source: Rummagene, which extracts columns of genes from supplementary tables. Genes are given as human symbols even where the study used another organism, and not in the table's order.

Genes (9): ATP5PF F10 F11 F2 F3 F5 F7 F8 F9
Column: IDRD_24_1365392.nxml--F
Caption: the software and this resulted in 11 formulations with five replicates, as shown in **Table 1**  The composition of ME formulations based on the D-optimal mixture design and the measured characteristicsF1F2F3F4F5F6F7F8F9F10F11

Paper: PMC8241019
